Paper: PMC11820142
Source: Rummagene, which extracts columns of genes from supplementary tables. Genes are given as human symbols even where the study used another organism, and not in the table's order.

Column: elife-98593-supp1.xlsx-Sheet1-Gene
Genes (21): CXCL8 GAPDH IFNA1 IFNA2 IFNAR1 IFNB1 IFNG IFNGR1 IL12A IL12RB1 IL1A IL1B IL1R1 IL2RA IL4 IL4R IL6 IL6ST NFKB1 NFKBIA RELB

Column: elife-98593-supp2.xlsx-Sheet1-Gene
Genes (6): MAP3K7 NFKB1 NFKBIA RELB TLR2 TRAF6
